Gene lists read by software from the paper's tables and supplementary files (Rummagene). Names were converted to human gene symbols, whatever the organism studied; row order is not kept.

Genes (8): CAPNS1, S100A8, MYO1C, BLVRB, SLU7, BPGM, HBD, UBE2V1
Column: fphys-15-1375929.nxml-TABLE_1-Gene

Paper: PMC11222959
